Gene lists read by software from the paper's tables and supplementary files (Rummagene). Names were converted to human gene symbols, whatever the organism studied; row order is not kept.

Genes (1178): ABCA8 ABCA9 ABCB7 ABCC2 ABCF2 ABHD4 ABI3BP ABLIM3 ABRAXAS1 ACADSB ACOX3 ACSM5 ADAM12 ADAMTS2 ADGRA3 ADGRF4 ADGRL3 ADIRF ADNP ADSS1 AFAP1L1 AGAP1 AGK AGO4 AGPAT3 AGPAT4 AGPAT5 AGPS AGT AHI1 AHNAK AHNAK2 AK2 AKAP7 AKR1C1 AKR1C2 AKR1C3 ALDH3A1 ALDH3A2 ALDH3B1 ALG10B AMPH ANAPC5 ANGPT1 ANK3 ANKRD10 ANKRD13C ANKRD28 ANKRD36B ANKRD50 ANKS1B ANPEP ANTXR1 AOX1 AP5M1 APOOL APPBP2 ARHGAP24 ARHGEF9 ARID2 ARID5B ARL15 ARL17A ARL2 ARL4D ARL6IP5 ARMC8 ARMCX3 ARRDC3 ARSK AS3MT ASB9 ASF1A ASPH ASS1 ASXL3 ATAD2B ATF6 ATG10 ATG5 ATL1 ATL3 ATMIN ATOH8 ATP11A ATP1A2 ATP2B4 ATP5MC3 ATP7A ATP8A1 ATRX ATXN3 AXIN2 AZI2 BACH2 BAZ2B BBS1 BCL11A BCL11B BDH2 BICRAL BIVM BLTP3B BMF BMPR2 BNC2 BOD1 BRCC3 BTBD2 BTG1 BTN3A2 BTN3A3 C12orf76 C14orf132 C14orf93 C15orf40 C17orf75 C19orf12 C1RL C1orf198 C1orf21 C1orf52 C3orf38 C4orf33 C6orf120 C8orf48 CA8 CADPS2 CALD1 CAMK2N1 CAPN6 CAPS2 CARD6 CARF CASP1 CASTOR1 CAT CBLL1 CBX2 CBX4 CBX6 CC2D2A CCAR1 CCBE1 CCDC125 CCDC169 CCDC18 CCDC32 CCDC50 CCDC80 CCDC85A CCDC85B CCN5 CCNG2 CCT6B CD1D CD24 CDC42EP1 CDH13 CDK12 CDKAL1 CDKN2C CDON CDS1 CEP104 CEP112 CEP126 CEP128 CEP162 CEP350 CEP57L1 CEP70 CFAP263 CFAP44 CFAP46 CHCHD10 CHD2 CHN1 CHST1 CIBAR1 CILK1 CIRBP CLASP1 CLHC1 CLIP4 CLMN CLMP CLYBL CMTR2 CNR1 CNTLN CNTNAP1 CNTNAP3 COG5 COL28A1 COMMD1 COPG2 COPS8 COQ5 COX10 COX20 CPQ CPS1 CPSF6 CREB1 CREBL2 CREG1 CRISPLD2 CRTAP CRYZ CRYZL1 CSNK1A1 CSTF2T CSTPP1 CTNNB1 CTPS2 CTSK CUL4A CUL5 CUX1 CXCR4 CYP2E1 DAB2 DCAF5 DCAF6 DCAF8 DCBLD1 DCLRE1C DCTN4 DDI2 DDIT4 DDX1 DECR1 DENND1B DENND5B DENND6A DEPDC1B DFFB DGLUCY DHRS12 DHX36 DIAPH2 DIAPH3 DICER1 DIS3L DKK3 DLG5 DMRTA1 DNAAF2 DNAAF4 DNAAF9 DNAJB6 DNAJC1 DNAJC13 DOCK1 DOCK7 DOP1A DPH5 DPY19L4 DPYD DRC11 DRC8 DSEL DSTYK DUSP10 DUSP19 DUSP2 DYNC2H1 DYNC2I1 DYNC2LI1 EBF3 ECH1 ECHDC3 EDEM2 EDN2 EDNRA EEF1A1 EEF1AKMT2 EFCAB7 EFNB2 EFNB3 EHBP1 EIF1 EIF2A EIF4E2 EIF4E3 EIF4G3 ELAC1 ELAVL2 ELL2 ELOVL5 ELP4 EML1 EML5 EMP1 ENO1 ENPP1 ENPP2 ENSA ENY2 EPC2 EPHA3 EPHA4 EPHB6 EPHX2 ERCC4 ERCC8 ERMAP ETS1 ETS2 EVL EXOC2 EXOC4 EXOC5 EXTL2 EYA4 EZH1 F8 FAHD1 FAIM FAM117B FAM120C FAM13A FAM20C FAM76A FAM76B FANCF FAP FAR2 FARS2 FASN FASTKD1 FASTKD2 FAT3 FAT4 FBLIM1 FBLN1 FBRSL1 FBXL17 FBXL20 FBXL4 FBXO3 FBXO32 FBXO36 FEM1B FGD4 FGF12 FH FHIT FIGN FKBP5 FKBP7 FLOT2 FLRT2 FLRT3 FNBP1L FOXF2 FOXO1 FOXO3 FOXP1 FPGT FRK FRMD4A FRS2 FUBP1 FUT8 FYCO1 G2E3 GAB1 GADD45G GAMT GAS2L3 GATAD1 GATAD2B GBP1 GBP2 GBP3 GCNT1 GDAP1 GHR GLIPR1 GLMP GLUD1 GLUD2 GLUL GMDS GOPC GOSR1 GPALPP1 GPAM GPC6 GPHN GPM6B GPNMB GPR137B GPX8 GRB10 GRIK2 GRINA GRPEL2 GSPT2 GSR GSTA4 GSTK1 GTF2H5 GTF2I GTF2IRD2 GTF3C3 GTF3C5 GTPBP8 GUF1 H1-0 H3-3B HADH HADHA HADHB HAPSTR1 HARS2 HCFC2 HDAC4 HDAC8 HEG1 HELQ HELZ HERPUD2 HFE HIBADH HIP1 HIPK2 HIRA HIRIP3 HK2 HLF HMG20A HMGB1 HMGN4 HMGN5 HMOX1 HNRNPA0 HNRNPA1 HNRNPD HNRNPDL HNRNPH1 HOOK3 HOXA7 HRCT1 HS1BP3 HS6ST3 HSD17B1 HSPD1 HSPG2 HYCC2 ID3 IDH1 IFI16 IFT70A IFT74 IFT81 IFTAP IGBP1 IGF1R IGFBP4 IGSF8 IKZF2 IL17RC IL18R1 IL1R1 IL20RB IL31RA IL7 IMMP2L IMPA2 INO80D IRAK1BP1 IRF6 IRX3 IRX5 ITGA4 ITPR2 JAKMIP2 JAZF1 JDP2 JHY JOSD2 JPH2 KANSL1L KAT8 KATNAL2 KCNB1 KCNMA1 KCTD21 KDM4B KIAA0232 KIAA0586 KIAA1549 KIF11 KIF22 KIFAP3 KLF12 KLF13 KLF7 KLF9 KLHDC10 KLHL24 KLHL9 KMT2E KRABD5 KRCC1 KRT10 KYAT3 LACTB LACTB2 LAMB1 LAMC1 LAMTOR3 LCA5 LCORL LDAH LEAP2 LEO1 LEPR LETMD1 LGALS8 LIAT1 LIFR LIX1L LMF1 LMLN LMNB1 LNPK LOX LPAR6 LPIN1 LPP LRBA LRCH3 LRFN4 LRIG2 LRIG3 LRRC23 LRRC58 LRRC8B LRRFIP1 LRRK2 LUC7L LYRM7 LYST MACROD1 MAF MAGI1 MALT1 MAML3 MAMLD1 MANEA MAOA MAP1B MAP2 MAP2K5 MAP2K6 MAP3K2 MAP3K20 MAP4K4 MAPK6 MAPRE3 MARCKS MAT2B MATCAP2 MATR3 MAVS MBD5 MBNL1 MBNL2 MBTD1 MCAM MCTP1 ME1 MEAK7 MECOM MEF2C MEGF6 MEGF8 MEIS1 METAP1D METTL2B MEX3C MGAT4B MGMT MGST1 MICU1 MIOS MIPOL1 MITF MKI67 MKKS MKS1 MLLT10 MME MMP14 MMP28 MMP7 MOB3B MORF4L2 MOXD1 MPDZ MPZL1 MRPL1 MRPL30 MRPL58 MRPS15 MRTFB MT-ND6 MTA3 MTAP MTDH MTERF2 MTFR1L MTMR11 MTMR2 MTMR6 MTR MTRES1 MTSS1 MTUS1 MYCBP2 MYH10 MYL9 N4BP2L2 NAGLU NAIP NALCN NAV2 NBN NCOA2 NDUFB8 NEBL NEDD9 NEK1 NEK3 NEXN NFE2L2 NFIA NFIB NFIC NFIX NFYB NKAIN2 NLN NME5 NNT NOTCH1 NPHP1 NPHP3 NPR3 NRCAM NREP NSUN4 NUB1 NUBPL NUCKS1 NUDT12 NUDT16 NUDT18 NUPR1 NXPE3 OBSL1 ODF2L OLFML3 ONECUT2 ORMDL1 OSBPL5 OSER1 OXR1 PABIR3 PABPC5 PABPN1 PACRGL PAFAH1B1 PALLD PAM PAN2 PAPOLG PARD3B PARM1 PARPBP PATZ1 PBK PC PCBD2 PCBP2 PCCA PCDH18 PCDH9 PCDHB10 PCDHB14 PCDHB6 PCDHGC3 PCF11 PCMTD1 PDCD4 PDE4DIP PDGFD PDK4 PDSS2 PEA15 PECR PELI2 PEX11A PEX11B PF4 PFKM PGAP4 PGGT1B PHACTR2 PHC3 PHF14 PHF19 PHIP PHKB PI4K2B PIAS1 PIBF1 PIGK PIK3CA PIK3R1 PIKFYVE PIP4P2 PIR PJVK PKIB PKIG PLAC8 PLCL1 PLEKHA2 PLPP3 PNPLA3 POGZ POLI POLK POLR1D POLR2L POLR3C PPA2 PPARA PPARGC1A PPIA PPIP5K2 PPP1CB PPP1R3B PPP2R2B PPP2R5C PPP3CB PPP4R3B PRDM2 PRKAG1 PRKAR1A PRKCA PRKCD PRNP PROS1 PRPF18 PRPF38B PTBP2 PTCD2 PTCH1 PTGER2 PTMA PTPN18 PTPRB PTPRN2 PURB PUS10 PXDC1 PXK PYROXD1 PYROXD2 QKI QRSL1 R3HDM2 RAB26 RAB2A RAB31 RABGAP1 RABGAP1L RABGGTB RACK1 RAD50 RALGPS2 RAMP1 RAN RANBP6 RAP2A RAPH1 RASL11B RBAK RBFOX2 RBM15 RBM27 RBM3 RBM43 RBMS3 RBMX RCAN3 RCOR3 RCSD1 RDH11 RECK REEP5 REPIN1 RETSAT REV3L RFLNB RGS5 RHOB RHOBTB3 RHOT1 RHOU RIOX2 RNF14 RNF146 RNF170 RNF213 RNPC3 ROR1 ROS1 RPGRIP1L RPL37 RPL7 RPS14 RPS23 RPS6KA3 RPUSD3 RREB1 RSBN1 RSPO2 RSRC1 RSU1 RUFY2 RUNX2 RWDD3 SAMTOR SAP30 SCAF11 SCFD2 SCNN1A SCPEP1 SDC1 SDC3 SDHAF4 SEC22C SEC62 SELENBP1 SELENOP SEMA3C SEMA5A SEMA6D SEPSECS SERGEF SERPINA5 SESN3 SESTD1 SFXN1 SGCB SGCE SGMS1 SH3BGRL SH3BP2 SIKE1 SKIC3 SKP2 SLC16A14 SLC16A7 SLC18A2 SLC22A3 SLC24A1 SLC25A11 SLC25A12 SLC25A24 SLC25A43 SLC2A4RG SLC33A1 SLC35B4 SLC35D1 SLC35D2 SLC37A2 SLC38A1 SLC38A6 SLC41A2 SLC44A1 SLC4A7 SLC67A2 SLC6A15 SLC7A11 SLC7A5 SLC9D1 SLITRK5 SLITRK6 SMAD1 SMAD6 SMARCA2 SMARCB1 SMARCD2 SMARCD3 SMIM14 SMIM7 SMPDL3A SMYD2 SNAPC3 SNCAIP SNRPN SNTB2 SOAT1 SOCS5 SORD SORT1 SOS2 SOX4 SPATA20 SPATA6 SPATA9 SPATS2L SPIN3 SPMIP4 SPOCD1 SPOCK3 SPPL2C SPTLC3 SREK1IP1 SRI SRPX SRR SRSF1 SRSF10 SRSF3 SRSF5 SSBP2 SSH2 ST3GAL1 STAG2 STAT5B STAT6 STAU2 STRBP STX8 STXBP4 STXBP5 SUCLG2 SULT1E1 SUOX SUPT3H SYNCRIP SYNJ2BP SYNPO2 SYT15 SYT8 TAGLN TANC2 TAS2R10 TATDN3 TBC1D1 TBC1D15 TBC1D16 TBC1D19 TBC1D32 TBC1D5 TBC1D8B TBC1D9 TBCEL TBCK TBX18 TBX3 TCAF1 TCAIM TCEA2 TCEAL1 TCEAL4 TCF25 TCF4 TCF7L2 TDRD3 TFAP2A TFCP2L1 TFDP2 TGFB1I1 TGFBR3 THAP2 THBD THNSL2 THRA TIA1 TIAL1 TIGD1 TIMP3 TIPRL TKT TLL1 TM4SF1 TMEM106B TMEM107 TMEM126A TMEM135 TMEM167B TMEM17 TMEM218 TMEM242 TMEM245 TMEM254 TMEM267 TMEM43 TMEM63A TMEM67 TMEM70 TMLHE TMOD2 TMPO TMTC1 TNC TNIK TNKS TNNI2 TNPO1 TNPO2 TNRC6B TNRC6C TNS2 TNS3 TOB2 TOGARAM1 TOGARAM2 TOP2B TOR1AIP2 TPGS1 TPM1 TPM2 TPM4 TRAM1L1 TRAPPC6A TRAPPC9 TRIM13 TRIM16 TRIM29 TRIM37 TRIM69 TRIM7 TRMT10B TRMT1L TRMT9B TRPC1 TSC22D3 TSC22D4 TSEN15 TSHZ1 TTC12 TTC3 TTC7A TTC9C TTLL1 TTPAL TUBB TUBGCP3 TUG1 TUSC3 TUT4 TXNDC16 TXNRD1 UAP1L1 UBA7 UBL3 UBL4A UBR5 UBXN2B UFL1 ULK2 ULK4 UNC5C UPRT UQCC1 UQCRB UQCRC2 USP13 USP24 USP33 USP4 USP47 USP6NL UST UTP23 VANGL1 VAPA VASN VAV3 VCPIP1 VCPKMT VGLL3 VPS13B VPS41 VPS54 VSIR VTI1A VWDE WARS2 WASHC3 WASHC4 WDFY3 WDR3 WDR41 WDR59 WDR82 WIPF1 WNK1 WWOX XRN1 ZBED3 ZBTB1 ZBTB16 ZBTB18 ZBTB20 ZBTB3 ZBTB45 ZBTB47 ZBTB6 ZC2HC1A ZC4H2 ZCCHC14 ZEB1 ZEB2 ZFHX4 ZFP36L2 ZFYVE26 ZHX1 ZHX3 ZKSCAN1 ZMIZ1 ZMYM4 ZMYM6 ZNF107 ZNF112 ZNF117 ZNF12 ZNF124 ZNF148 ZNF189 ZNF224 ZNF25 ZNF250 ZNF254 ZNF260 ZNF277 ZNF280D ZNF287 ZNF3 ZNF33A ZNF33B ZNF385B ZNF397 ZNF44 ZNF462 ZNF512B ZNF519 ZNF532 ZNF566 ZNF605 ZNF608 ZNF618 ZNF627 ZNF652 ZNF655 ZNF658 ZNF713 ZNF74 ZNF770 ZNF785 ZNF805 ZNF814 ZNF827 ZNF91 ZSCAN31 ZYX ZZZ3
Column: 13148_2015_138_MOESM1_ESM.xlsx-MCF12A_DOWN-Gene_symbol

Genes (810): AASS ABCC4 ABHD17C ABHD5 ABI2 ACOX2 ACTN1 ADAM10 ADAM19 ADAM8 ADAMTS12 ADGRE1 ADISSP ADK AFG2A AGPAT3 AHNAK AK2 AKT2 AKT3 ALCAM ALDH7A1 ALKBH8 ALMS1 ALYREF AMMECR1 ANK2 ANKLE2 ANKRD11 ANKRD28 ANKRD44 ANLN ANO10 ANOS1 ANTXR2 ANXA2 AP1M1 AP2B1 AP3M1 APBB1IP APBB2 APOBEC3G ARAP2 ARGLU1 ARHGAP11A ARHGAP18 ARHGAP19 ARHGAP22 ARHGAP26 ARHGAP29 ARHGAP5 ARHGEF10 ARHGEF7 ARHGEF9 ARL6IP4 ARMCX1 ARRB1 ARSJ ASPM ATL2 ATP13A2 ATP2A2 ATP6V1C1 ATP8B1 ATP9B ATRNL1 ATRX ATXN1 AURKA AURKB AXL B3GLCT BACE2 BARD1 BCAP29 BCAR3 BCCIP BCL2 BDH1 BDH2 BDNF BDP1 BEND7 BGLAP BICD1 BIRC5 BLMH BMAL2 BMPR1B BMS1 BORA BRIP1 BUB1 BUB1B C3orf38 CALCR CAMK2D CAMK2G CAMK4 CAMKK2 CAP2 CAPN2 CARD10 CASK CASP6 CAST CATSPERT CAVIN4 CBR3 CBX1 CC2D2A CCDC138 CCDC167 CCDC190 CCDC50 CCDC85C CCNA2 CCNB1 CCNB2 CCND1 CCNF CCNI CD47 CD59 CD99L2 CDC20 CDC27 CDC42BPA CDC42EP3 CDC50A CDCA3 CDCA8 CDH11 CDH4 CDKAL1 CELF2 CENPB CENPE CENPF CENPI CENPW CEP128 CEP85L CEP97 CHKA CHRDL1 CHST11 CHST9 CIT CKAP2L CKAP5 CKS2 CLASP2 CLCC1 CLEC2B CLIC1 CMKLR1 CMTM7 CNIH3 CNOT7 CNPY3 CNTN1 COL13A1 COL18A1 COL4A1 COL4A2 COL8A1 COQ2 CORO2B COX11 COX16 CPA3 CPD CPED1 CREB1 CREB5 CRLS1 CTDSPL2 CUL2 CYB5B CYB5R5 CYTH3 DACH1 DBF4 DCAF1 DCAF7 DCBLD2 DCTD DDAH1 DDX46 DEAF1 DEF8 DENND2A DENND5B DEPDC1 DHX15 DHX9 DIP2C DIPK1A DLG1 DLGAP5 DMBT1 DNAH14 DNAJC10 DOCK10 DOP1B DOT1L DPF3 DPY19L1 DPYD DPYSL2 DTNA DUSP4 ECPAS ECT2 EDIL3 EEIG2 EGF EHMT2 EIF2AK4 EIF4G1 ELAVL1 ELOVL6 ENOX1 ENPP1 ENSA EPHA2 EPHA5 EPHA6 EPS8L2 ERGIC2 ERLIN1 ESPL1 ESS2 ETNK1 ETV1 ETV6 EVI2A EVI2B EVI5 EXOC2 EXT1 FAABTP FABP6 FADD FAF1 FAM114A1 FAM193A FAM216A FANCI FAR1 FARP1 FARSB FBP1 FBXO11 FCHO2 FCHSD2 FECH FIGN FKBP1A FLII FLNA FLNB FMO3 FOSL1 FOSL2 FOXP2 FRMD5 FRYL FZD2 FZD7 G2E3 G3BP1 GAD1 GALM GALNT1 GALNT10 GALNT13 GALNT6 GALNT7 GART GAS2L1 GAS6 GATAD2A GCNT2 GGCX GGNBP2 GIMAP2 GINS1 GLIPR1 GLMN GLS GMDS GNA12 GNA13 GNB4 GPR17 GPR39 GRAMD1C GRK3 GRK5 GRSF1 GSPT1 GTF2F2 GTSE1 GXYLT1 GYG2 H4C3 HACD3 HAUS5 HDGFL3 HECTD4 HLA-DMA HLA-DMB HLA-DPA1 HLA-DRA HLA-DRB4 HMGA2 HMGB3 HNRNPA2B1 HNRNPD HNRNPDL HNRNPM HNRNPU HPCAL1 HPF1 HPS3 HRAS HS2ST1 HS3ST1 HSD17B11 HSPA4L HUWE1 HYI IFIT5 IGFBPL1 IKBIP IL15RA IL31RA ILF3 IMMP1L INCENP ING5 INSIG1 INSR INTS2 IPO7 IRAK1 IRS1 ITGA3 ITGA6 ITGBL1 ITPR2 IVD JADE1 JADE2 JAZF1 KAT2B KCNAB1 KCNQ5 KCTD14 KHDRBS3 KIAA1586 KIF14 KIF15 KIF18B KIF20A KIF20B KIF22 KIF23 KIF2C KIF4A KIFC3 KLC1 KLF12 KLF2 KLHL4 KPNB1 KTN1 L1CAM LARP4 LARP4B LARS2 LASP1 LBR LDLR LIMCH1 LMNB2 LONRF2 LOXL2 LPAR1 LRP6 LRRC8C LSM6 LTAP1 LYPD6B MAD1L1 MAGEE1 MAGI1 MAGOHB MAML2 MAP3K1 MAP4 MCM5 MDFIC MECP2 MED14 METTL15 MIB1 MICAL2 MID1 MIER3 MILR1 MKI67 MLLT10 MLLT3 MMAB MMP16 MNAT1 MOB1A MPHOSPH9 MRGBP MRPL19 MRPL35 MRPL39 MRPS26 MRS2 MSH6 MSRA MSRB3 MTBP MTLN MTPAP MYBL1 MYEOV MZT1 NAA16 NAF1 NALF1 NAV1 NAV3 NBEA NCAM2 NCAPD2 NCAPH NDC80 NEDD4L NEGR1 NEK11 NEK2 NGFR NHLRC2 NIBAN1 NIBAN2 NIN NIPA1 NLGN1 NOG NOM1 NOP16 NOTCH2 NPAS2 NR2C1 NR2F2 NR3C2 NRF1 NRP1 NRTN NSD2 NSMCE4A NSUN7 NT5E NUDCD1 NUDT21 NUF2 NUP133 NUP160 NUP37 NUP62 NUP88 NUP98 ODAD2 PACSIN3 PAG1 PAICS PAK1IP1 PAPPA PAPSS2 PARPBP PATL1 PAWR PCDHB2 PCNX1 PCSK9 PDE10A PDE1C PDE4A PDE4D PDE7B PDIK1L PDK3 PDS5A PDSS1 PEBP1 PGM2 PHF19 PHF3 PHLPP1 PHYHD1 PIEZO1 PIF1 PIN4 PKP4 PLAU PLCH1 PLD5 PLEC PLK1 PLK4 PLS1 PLXNA1 PMCH PNMA2 PNN POC1A PODXL POLA1 POLR3B PPARG PPHLN1 PPIF PPIH PPM1E PPP1CB PPP2R5E PPP3CA PPP4R2 PRAG1 PRC1 PRDM5 PRICKLE1 PRKACB PRKAR2A PRKCA PRKCE PRMT2 PRNP PRP4K PRPF31 PRPF8 PRSS23 PRTFDC1 PRTG PSD3 PSMD1 PSMD11 PSRC1 PTAR1 PTBP1 PTK2 PTK7 PTPN11 PTPN22 PTPRA PTPRF PTPRG PTPRJ PTX3 PXMP2 QSER1 QTGAL R3HCC1 RAB27A RAC2 RACGAP1 RAD54B RANGAP1 RAP1GDS1 RAP2B RAPH1 RASA1 RASA3 RAVER2 RB1 RBBP9 RBL1 RBM12 RBM14 RBM6 RCHY1 RDX REEP3 RHOJ RIMKLB RLIM RNASEH2C RNF180 RNFT2 RNGTT ROBO1 RPH3AL RPL22 RPL22L1 RRM2 RRP15 RTN4IP1 RUFY3 SACM1L SAE1 SAMD12 SART3 SCARA3 SCLT1 SCN5A SDK1 SEC14L1 SEC23A SEMA3A SEMA4D SEMA7A SENP7 SEPHS1 SETD2 SFXN1 SGCB SGO2 SH2B3 SH3KBP1 SH3PXD2A SH3RF3 SH3TC2 SHANK2 SHROOM2 SIKE1 SIPA1L1 SIX1 SIX4 SLAIN2 SLC20A1 SLC25A23 SLC2A1 SLC35F3 SLC37A4 SLC38A4 SLC44A5 SLC5A3 SLC6A6 SLCO4A1 SLFNL1 SLMAP SMAD2 SMAD3 SMARCA4 SMARCC1 SMC3 SMC4 SMIM29 SMS SMTN SMURF2 SMYD3 SNRPD1 SNTB1 SOCS3 SP100 SPA17 SPAG5 SPATA31E1 SPC24 SPC25 SPDL1 SPTBN1 SPTLC2 SRPX2 SRSF1 SRSF3 SRSF7 SS18 SSH1 ST8SIA4 STAC STAG1 STEEP1 STK10 STX1A SUB1 SUN1 SUV39H1 SYNCRIP SYNJ2 SYTL4 TACC2 TACC3 TAF1A TAF1B TANC2 TBC1D12 TBCD TBL1X TCF12 TCFL5 TCHP TDP1 TECPR2 TENM2 TET2 TFDP1 TFRC TGFB2 TGFBR2 TGM2 THOC2 THSD4 TIPE1 TLCD4 TLE3 TLK1 TM9SF3 TMED5 TMEFF2 TMEM106C TMEM131L TMEM163 TMEM237 TMEM71 TMF1 TMPO TMPRSS15 TMTC2 TNFRSF21 TNFSF10 TOP2A TPM3 TPX2 TRA2B TRAF3 TRAPPC10 TRDMT1 TRERF1 TRIB2 TRIM28 TRMT2B TROAP TSEN15 TSPAN4 TSPAN9 TTC38 TTK TUBGCP3 TWSG1 TXNDC5 TXNDC9 U2SURP UACA UBASH3B UBE2K UBE2L3 UGCG UHRF1 USP12 USP13 USP47 UTP20 VAC14 VAMP4 VANGL1 VEGFA VEPH1 VEZF1 VIPR1 VIRMA VPS37A VPS54 WARS2 WASF3 WDFY1 WDR20 WFS1 WNT5A WWP2 WWTR1 XAF1 XRCC4 XYLB YY1 ZBTB24 ZBTB33 ZCCHC24 ZEB1 ZFYVE28 ZHX2 ZKSCAN3 ZMYM3 ZMYM4 ZMYND11 ZMYND19 ZNF175 ZNF202 ZNF22 ZNF280D ZNF395 ZNF415 ZNF514 ZNF521 ZNF544 ZNF639 ZNF703 ZNF792 ZNF804A ZNRF1
Column: 13148_2015_138_MOESM3_ESM.xlsx-231_DOWN_Final_List-Gene_Symbol

Genes (542): ABAT ABCA5 ACAA2 ACAD11 ACADVL ACKR3 ACTA2 ADA ADHFE1 ADSS1 ADTRP AHNAK2 AIG1 AK3 AKAP12 AKT1S1 ALDH1L2 ALDOC ANAPC13 ANGPT1 AP1G2 APOE ARHGEF5 ARID5B ARL6IP5 ARL9 ARRB2 ARRDC3 ARSG ASS1 ATG2B ATL1 ATOSA ATOSB ATP5F1C ATP9A AVPI1 B4GALT1 BBIP1 BBLN BBOF1 BBS4 BCDIN3D BCL11A BCL6 BEX4 BKGD BLOC1S3 BLVRB BMAL1 BMP2 BNC1 BTG1 C11orf52 C11orf71 C12orf60 C17orf100 C6orf141 C8orf48 C9orf72 CA11 CALCOCO1 CALHM6 CAMTA2 CAPN3 CARD16 CAVIN2 CBLB CBX8 CCDC169 CCDC24 CCDC85A CCN5 CCNDBP1 CCNYL1 CCR10 CD109 CD24 CDA CDH13 CDH2 CDIPT CDKN1C CDS1 CEP68 CFAP300 CFAP36 CFAP68 CFAP70 CFLAR CHD1L CHMP1B CHMP4A CHN1 CHURC1 CIDEC CLK4 CMTM3 CNR1 COL16A1 COL4A6 COL7A1 COXFA4 CPE CPVL CREB3L4 CREBRF CRIP2 CRYAB CRYGS CTSL CYB5D1 CYB5R1 CYP1B1 DAAM1 DALRD3 DBP DDR1 DDX6 DEPTOR DEXI DGKA DGKD DGKE DHRS3 DIXDC1 DKK3 DMTF1 DNAAF11 DNAI4 DNAJC12 DNAJC4 DOC2A DST DTWD1 DTX3 DTX4 DUOX1 DUSP1 DUSP10 DUSP2 DUSP28 DYNLRB2 DZIP1 EAF2 EBAG9 EBP ECHDC2 EEF1A2 EEF1AKMT3 EFEMP2 EFHC1 EFNA1 EID3 ELOVL3 EMP1 ENPP2 EPM2A ERP44 ETFB ETFDH ETFRF1 EXD2 F11R FAM120AOS FAM43A FAM8A1 FBXL15 FBXO32 FBXO4 FGD4 FGF18 FGF2 FOXD1 FRAT1 FTL G6PC3 GABARAPL1 GABRE GASK1B GATA2 GATA3 GCLC GCOM1 GEMIN8 GJC1 GLCCI1 GLRX GLT8D2 GM2A GNAI1 GOLGA2 GOPC GPATCH2 GPNMB GPR85 GRAMD2A GRTP1 GSN GSTA4 H2BC15 HDAC5 HECA HECW2 HES1 HES4 HEXIM2 HNRNPA3 HOXA1 HOXA3 HOXA9 HOXB3 HOXB6 HOXB7 HOXC6 HPGD HPSE HSD11B2 HSPA1A HSPA2 ID2 ID3 IFNGR1 IFNLR1 IGF1R IGFBP6 IL11RA IL1R1 IL1R2 IL23A IL33R IL6R INO80B INPP5K IQCB1 IRX3 IRX5 ITPRIPL2 JUNB KCNH5 KCNN4 KCTD11 KDM6B KDM7A KICS2 KITLG KLF9 KLHL21 KLHL24 KRABD5 KREMEN1 KRT81 KYNU LAMB1 LDAF1 LEKR1 LENG8 LHX6 LIN7A LMBRD2 LNX2 LOX LPAR2 LRP10 LRRC28 LXN LY6E LYPD1 LYPD3 LZTFL1 MAFB MAFK MAP1LC3A MAP3K8 MARF1 MBD4 MCEE MCPH1 MEF2C MEGF6 MFF MFGE8 MFSD11 MFSD6 MICAL1 MLLT11 MME MMP2 MOB3B MORN2 MOSMO MPC2 MPPE1 MRAS MRPL36 MRPS33 MSX2 MTCP1 MTUS1 MXD4 MXI1 MYO1E MYSM1 N4BP2L1 NABP1 NAP1L5 NAPEPLD NEBL NEDD9 NEK9 NETO2 NFATC2IP NHSL3 NIPAL3 NIT1 NMRK1 NNMT NPL NPR3 NRCAM NTN4 OFD1 OLFML3 ORMDL1 P4HA1 P4HA2 PABPC1L PARM1 PATJ PBLD PCDH9 PCMTD1 PDCD2 PDCD4 PDE4DIP PDGFD PDLIM4 PELI2 PERP PGBD4 PHLDB3 PIGM PJVK PKIB PLAGL1 PLCL1 PLCXD1 PLEKHA1 PLEKHA7 PLEKHF1 PLEKHG2 PLEKHG4 PLPP5 PLSCR1 PNRC1 POLD4 PPL PPP1R3C PRDM1 PRDX5 PREP PREPL PRKAA1 PRKD2 PRNP PRR13 PSAP PTGER2 PTGFR PTGFRN PTGR1 PTPRO QPCT RAB13 RAB3D RABAC1 RAP1GAP2 RBM18 RBM48 RBPMS REEP6 RELL2 RETREG1 RETSAT RFLNB RHOB RHOBTB3 RHOD RHOQ RIDA RINT1 RMND1 RNASE4 RNASET2 RNF141 RNF167 RNF20 RNF44 RSL1D1 RSRP1 RTKN SACK1H SAMD9 SDC4 SDR39U1 SELENBP1 SELENOW SERINC3 SESN2 SESN3 SIPA1L2 SLC12A8 SLC13A3 SLC16A1 SLC16A4 SLC17A5 SLC26A11 SLC26A2 SLC27A2 SLC27A3 SLC29A3 SLC30A5 SLC35F5 SLC66A3 SLC6A8 SLC9B2 SLFN5 SLITRK6 SMIM14 SMIM19 SNCA SOD2 SOX4 SPAG4 SPIN3 SPMIP4 SPOCK1 SQLE SQSTM1 SRD5A3 SSBP2 ST3GAL1 STAT2 STC2 STK36 STOM STON2 STX11 STXBP1 STXBP3 SUSD2 SYT12 TACSTD2 TAF12 TAGLN TARS3 TBX3 TCF4 TCP11L2 TENT5B TFAP2A TGFB1 TGFBI THBD THBS3 THEM4 TM2D1 TM2D3 TMC5 TMEM145 TMEM178A TMEM179B TMEM267 TMEM31 TMEM59 TMEM67 TNS4 TOB1 TPD52L1 TPM2 TPP1 TRA2A TRIB1 TRIM29 TRIM35 TRIM52 TRIM58 TRIM59 TRIM7 TRNP1 TRPT1 TSC22D3 TSPYL2 TTC14 TTC17 TTC33 TTLL3 TTPAL TWIST1 TXNIP UBALD1 UBN2 UQCRC2 URGCP USE1 USP18 USP36 USP53 VAMP1 VGLL3 VLDLR VSIR VWDE WDR45 WHRN WSB1 YPEL2 ZBED8L ZBTB25 ZC3H12A ZCCHC7 ZDHHC21 ZEB2 ZFP36 ZKSCAN1 ZMAT3 ZNF18 ZNF229 ZNF267 ZNF383 ZNF397 ZNF404 ZNF503 ZNF518A ZNF519 ZNF557 ZNF593 ZNF789 ZNF846 ZPR1 ZSCAN31 ZSWIM8
Column: 13148_2015_138_MOESM3_ESM.xlsx-231_UP_Final_List-Gene_Symbol

Genes (1077): ACAD10 ACAT2 ACKR3 ACOX2 ACYP1 ADAMTS19 ADARB1 ADIPOR2 ADISSP ADK ADORA1 ADPRHL1 AFF3 AFG2A AGPAT3 AHRR AIF1L AKAP1 ALDH6A1 ALDH7A1 ALG10B ALKBH2 ALMS1 AMH AMOTL1 ANKRD18A ANKRD39 ANKRD6 ANP32E ANXA2R ANXA6 AOPEP AP1AR AP1S2 AP4B1 API5 AR AREG ARFGEF3 ARHGAP11A ARHGAP19 ARHGAP32 ARHGAP8 ARHGEF26 ARHGEF39 ARIH2 ARL11 ARL5A ARL6IP6 ARMC10 ARMCX5 ASCL2 ASF1B ASNS ASPM ATAD2 ATL2 ATP5ME ATP6V1C1 ATRNL1 ATXN7L1 AURKA AURKB B3GALNT1 BAG5 BBIP1 BBS10 BCAT1 BCL11B BCL2 BCL9 BCS1L BDH1 BIRC5 BLM BLOC1S5 BMPR2 BNIP1 BORA BPTF BRCA1 BRCA2 BRCC3 BRI3BP BRINP3 BRIP1 BUB1 BUB1B C12orf43 C18orf54 C1GALT1C1 C1orf210 C21orf58 C22orf39 C2CD5 C2orf15 C3orf38 C4orf46 C5AR2 C6orf141 C6orf62 C9orf152 CA12 CACNA1D CALM1 CALML4 CAND1 CAP2 CARD8 CASP8AP2 CBFA2T3 CBS CBX5 CCAR2 CCDC121 CCDC122 CCDC138 CCDC15 CCDC167 CCDC170 CCDC22 CCDC34 CCDC59 CCDC78 CCDC88C CCNA2 CCNB1 CCNB2 CCND1 CCNE2 CCNF CCSAP CD47 CDC23 CDC25A CDC25C CDC42EP2 CDC42EP5 CDC45 CDC6 CDC7 CDCA3 CDCA4 CDCA5 CDK19 CDK2 CDK4 CDKAL1 CDKN3 CDT1 CDV3 CELF5 CENPA CENPB CENPE CENPF CENPH CENPI CENPK CENPL CENPM CENPN CENPQ CENPU CENPW CEP128 CEP152 CEP44 CEP78 CEP83 CFAP20DC CHAF1A CHDH CHML CHPT1 CHRNA5 CHTF18 CIART CIP2A CISH CIT CKAP2 CLCC1 CLMN CMTM8 COIL COMMD10 COMMD2 COMMD9 COQ3 COX16 CPSF4 CPSF6 CRABP2 CREB3L4 CREBZF CRLS1 CRNKL1 CROT CSTF2 CTDSPL2 CTNND2 CTSD CWC27 CXCL12 CYP2J2 DARS2 DBF4 DBF4B DCAF16 DCAF5 DCAF7 DCAF8 DCDC2 DCK DCLRE1B DCPH1 DDIAS DDX11 DDX43 DDX46 DDX51 DEGS2 DENR DEPDC1 DEPDC4 DHCR7 DHFR DHFR2 DHODH DHPS DHTKD1 DIPK1B DISP1 DKC1 DLGAP5 DMC1 DNAAF3 DNAH14 DNAJC15 DNAJC9 DNPEP DNPH1 DOP1A DPH6 DPP7 DSCAM DSCC1 DTD2 DTL DTNA DTWD1 DTYMK DUS4L DUT DYNC2LI1 E2F7 E2F8 ECE2 ECT2 EEIG1 EFCAB11 EGR3 EHMT2 EID1 EIF1AX EIF2AK4 EIF4A2 EIF4B EIF4E ELAPOR1 ELF2 ELK4 ELL3 ELP2 EME1 ENPEP EPB41L5 EPHX4 EPM2AIP1 EPN3 EPS15L1 ERBB4 ERCC6L ERI2 ESCO2 ESD ESF1 ESPL1 ESR1 ETNK2 EXD3 EXO1 EXO5 EXOSC6 EXOSC8 EXPH5 EZH2 F12 FAHD1 FAM111B FAM117A FAM117B FAM161A FAM217B FAM221A FANCB FANCD2 FANCG FANCI FANCL FAR1 FAR2 FBL FBP1 FBRSL1 FBXL14 FBXO11 FBXO15 FBXO16 FBXO5 FCMR FECH FEN1 FES FGFBP2 FGFBP3 FGFR4 FKBP11 FKBP3 FOXA1 FOXM1 FOXRED2 FRAT2 FSIP1 FUT9 FXYD6 FYB2 FZD2 G2E3 GABRP GALNT12 GALNT16 GALNT6 GART GAS2L3 GATA3 GCA GCSH GEMIN4 GET1 GFRA1 GGCT GINS1 GINS2 GINS3 GINS4 GK5 GLOD4 GMNN GNAI3 GNPNAT1 GNPTAB GOLPH3L GPALPP1 GPATCH2 GPN3 GPR19 GPR68 GPRASP3 GPSM2 GRAMD1C GRB14 GREB1 GRHL2 GRIK3 GRK3 GRPEL2 GRSF1 GSE1 GSTM3 GSTO2 GTF2H4 GTPBP10 GTSE1 H1-10 H2AX H2AZ2 H4C3 HASPIN HCAR1 HDDC2 HDGFL3 HELLS HERC1 HILPDA HIRIP3 HIVEP3 HLTF HMCN1 HMGB2 HMMR HNRNPA2B1 HNRNPA3 HNRNPC HNRNPD HNRNPH3 HOOK1 HPF1 HPS3 HSD3B7 HTR2C IER5L IFT27 IFT46 IGFBP5 IGFLR1 IL17RB IL1A IL20 IL24 IMMP1L INHBB INPP4B INSYN1 INTS2 INTS4 IPO11 IPO4 IRS1 ISOC1 ISOC2 ITGA2B ITPK1 IVD IVNS1ABP JAK2 JPH1 KBTBD6 KBTBD7 KCNK5 KCNN2 KCTD15 KCTD3 KCTD6 KDM8 KHK KIF14 KIF15 KIF18A KIF18B KIF20A KIF20B KIF23 KIF2C KIF4A KIFC1 KITLG KLHDC3 KLHL23 KLHL8 KMT2A KNL1 KPNA5 KRT19 KRT7 KRTCAP3 KSR2 L2HGDH LDLRAD4 LIG1 LIN52 LIN7C LONRF2 LRBA LRFN5 LRIG1 LRPPRC LRRC45 LRRC58 LSM11 LSM2 LSM5 LSM6 LYAR MACC1 MACROD2 MAD2L1 MAGEF1 MAGI3 MAGOHB MALRD1 MAN1A1 MANEA MAPT MASTL MCCC2 MCM10 MCM2 MCM3 MCM5 MCM6 MCM7 MCM8 MCM9 MCPH1 MCUR1 MDC1 MDM4 MED13L MED28 MEGF9 MEPCE MEST METAP2 METTL1 METTL13 METTL15 METTL3 METTL9 MEX3A MGME1 MIF MIS18A MIS18BP1 MIX23 MKI67 MLLT10 MLST8 MMAB MMP16 MMUT MND1 MNS1 MOCS2 MPHOSPH8 MPHOSPH9 MPP7 MPPED1 MPPED2 MREG MRGBP MRPL11 MRPL16 MRPL19 MRPL22 MRPL46 MRPL9 MRPS25 MRPS26 MRPS34 MSH2 MSH6 MSMB MSRB2 MSTO1 MSX2 MTA1 MTERF2 MTFP1 MTHFD1 MTHFD2L MTHFSD MTMR4 MTREX MTRF1 MTX3 MVK MYB MYBL1 MYEF2 MYNN MYO19 MYRIP MZT1 N4BP2L2 N4BP3 NAA15 NAA16 NABP2 NAF1 NAP1L1 NAPEPLD NARS2 NASP NAT10 NBN NBPF1 NBPF8 NCAM1 NCAM2 NCAPD2 NCAPG NCAPG2 NCAPH NCAPH2 NDC80 NDST1 NEDD1 NEIL3 NEK2 NEK4 NET1 NFYA NGDN NHERF1 NHP2 NKAP NMU NOP16 NPEPL1 NPNT NPRL3 NPY1R NPY5R NR1D2 NR2C1 NR5A2 NRARP NREP NRM NRTN NSD2 NSUN7 NT5C3A NT5DC1 NUDCD2 NUDT12 NUDT13 NUDT6 NUF2 NUP107 NUP160 NUP205 NUP210 NUP35 NUP62CL NUS1 NUSAP1 OARD1 OGG1 OIP5 OPA1 ORC1 ORC5 OSR2 P2RX4 P2RY6 PA2G4 PABIR2 PABPC1L2B PADI2 PAGR1 PAICS PAPOLA PARP2 PARPBP PATZ1 PBDC1 PBX1 PCBD1 PCDH19 PCDH8 PCDHB4 PCLAF PDCD2 PDCD4 PDE3B PDHX PDIK1L PDK3 PDLIM3 PDSS1 PER3 PEX13 PGAP2 PGGT1B PGM5 PGR PHB1 PHF21B PHF6 PHGDH PIF1 PIGM PIGW PIMREG PIP5K1B PITPNC1 PKIB PKN1 PLA2G12A PLCB4 PLCH1 PLEKHB1 PLEKHH1 PLGLB2 PLK1 PLK4 PLPP2 PLXNA4 PMF1 PNN POC1A POC1B POF1B POLA1 POLA2 POLD1 POLD3 POLE POLE2 POLG2 POLQ POLR2H POLR2I POLR3B PPAT PPFIBP2 PPIL1 PPM1E PPP1R3E PPP1R9A PPP2R2C PPP2R3B PRC1 PRDM16 PREX1 PRIM1 PRIM2 PRIMA1 PRLR PRMT2 PRMT6 PROCA1 PRR15L PSMC2 PSMC3IP PSMD12 PSRC1 PTGR3 PTPMT1 PTTG1 PURA PWP1 PWWP3B PYCR1 QSER1 RAB11FIP3 RAB27A RAB33B RAB3IP RACGAP1 RAD18 RAD51 RAD51AP1 RAD51B RAD51C RAD54L RADX RALGAPA1 RAP2C RAVER2 RBBP9 RBL1 RBM12 RBM12B RBM17 RBM24 RBM48 RBM8A RCHY1 RDM1 REL RERG RESF1 RET RFC2 RFC3 RFC4 RFC5 RFFL RFXAP RHNO1 RHOBTB3 RIF1 RIMKLB RLIG1 RLN2 RMND1 RNASEH2A RNF125 RNF138 RNF157 RNF166 RNF26 RNF43 RPL10 RPL13 RPL28 RPL31 RPL39L RPP30 RPRD1A RRM1 RRM2 RRP15 RSAD1 RTKN2 SAAL1 SAC3D1 SALL2 SAP18 SAPCD2 SART3 SAXO6 SAYSD1 SCAF11 SCIN SCLT1 SCML1 SCUBE2 SEH1L SEMA4C SENP1 SENP6 SEPHS1 SERP1 SERTAD4 SETD6 SETDB1 SETMAR SF3B3 SFR1 SFXN2 SGCG SGO1 SGO2 SGSM2 SHANK2 SHCBP1 SHMT2 SIAH2 SIKE1 SIN3A SIPA1L1 SIVA1 SIX1 SKA1 SKA3 SKIDA1 SLC19A1 SLC1A2 SLC24A3 SLC25A10 SLC25A15 SLC25A21 SLC25A23 SLC27A5 SLC27A6 SLC29A1 SLC29A2 SLC2A10 SLC35A3 SLC35B3 SLC35F5 SLC37A4 SLC39A6 SLC4A5 SLC4A8 SLC6A14 SLF2 SLITRK4 SMC4 SMDT1 SMOC2 SMPDL3B SMTNL2 SMURF2 SNAP25 SNRPD1 SNRPE SNRPF SNX1 SOAT2 SORD SOX11 SOX12 SOX3 SP1 SP3 SPAG5 SPATS2 SPC24 SPC25 SPDEF SPDL1 SPIN4 SRBD1 SREK1IP1 SRGAP2C SRRT SRSF3 SSPN SSR1 SSR3 SSRP1 SSX2IP ST8SIA4 STAM2 STARD10 STARD13 STC1 STC2 STIL STMP1 STT3B SUDS3 SULF1 SUMO1 SUSD3 SUV39H2 SVIP SYCE2 SYDE2 SYNE2 SYT17 SYTL4 TAF15 TAF4B TAF5L TAF6 TAFA5 TAMM41 TARS2 TBC1D30 TBL1X TC2N TCAIM TCF19 TCF3 TCHP TDP1 TECR TEDC2 TESMIN TET1 TET2 TEX14 TEX19 TEX30 TFAM TFF1 TFF3 THAP4 THOC2 THOC6 TICRR TIMELESS TIMM8A TIPIN TK1 TLK2 TMA16 TMEM106C TMEM126B TMEM14A TMEM164 TMEM168 TMEM170A TMEM170B TMEM183A TMEM187 TMEM268 TMEM38B TMEM64 TMEM65 TMEM97 TMPO TMPRSS3 TMSB15A TNFRSF11A TNNT1 TOB1 TOM1L1 TOP2A TPBG TPD52 TPX2 TRA2B TRAPPC13 TRIM28 TRIM3 TRIM45 TRIM59 TRIP13 TROAP TRPS1 TSFM TSGA10 TSKU TSLIG3B TSPYL1 TTC39A TTF2 TTK TYMS U2SURP UACA UBE2D2 UBE2K UBE2S UBE2T UBE3A UBQLN2 UGGT2 UNG UPF3B USP1 USP13 UTP14A UTP20 VCF2 VDR VIRMA VPS41 VRK1 WARS2 WBP4 WDHD1 WDR4 WDR76 WWP1 XBP1 XTBD1 XXYLT1 XYLT1 YBX2 YEATS4 YME1L1 ZBED8 ZBTB10 ZBTB2 ZBTB26 ZCCHC10 ZCRB1 ZFP1 ZFP69B ZG16B ZGRF1 ZHX2 ZIC1 ZIC2 ZMYM3 ZMYND11 ZNF141 ZNF180 ZNF22 ZNF280C ZNF280D ZNF311 ZNF367 ZNF511 ZNF573 ZNF594 ZNF624 ZNF639 ZNF703 ZNF708 ZNF718 ZNF771 ZNRF1 ZNRF3 ZSCAN16 ZWILCH ZWINT ZXDC
Column: 13148_2015_138_MOESM3_ESM.xlsx-MCF7_DOWN_Final_List-Gene_Symbol

Genes (725): AAK1 ABCA1 ABCA13 ABCC1 ABCC2 ABCC3 ABHD14A ABHD4 ABLIM3 ACADVL ACTA2 ACTN1 ACTN4 ACTR3 ACVR1 ACYP2 ADAM9 ADSS1 AFAP1L1 AGPS AHNAK2 AHR AJUBA AKAP12 AKAP13 AKIRIN1 AKR1B1 AKR1C1 AKR1C2 AKR1C3 ALAS1 ALDH1L2 ALDH3B1 ALOX15B AMPD3 ANKMY2 ANKRD29 ANXA1 ANXA2 APH1B APOL6 ARHGAP22 ARHGAP23 ARHGAP24 ARHGAP29 ARID5B ARL4C ARL6IP5 ARMCX4 ARSJ ASAP1 ASB9 ASCC1 ASCC3 ATL1 ATOH8 ATOSB ATP10D ATP2B4 AXIN2 B2M B3GNT5 BACH2 BAIAP2 BEND6 BGN BIN1 BLCAP BMAL1 BMP1 BMP2 BNC1 BRI3 BSCL2 C1GALT1 C1S C2CD2 CA13 CAB39 CACNA2D3 CALD1 CAMK2D CAP1 CAPG CAPN2 CAPS CARD16 CARS1 CASP1 CASP4 CASP9 CAST CAV1 CAV2 CAVIN1 CAVIN2 CAVIN3 CCDC69 CCDC82 CCDC9B CCN5 CCND3 CCNYL1 CD109 CD14 CD44 CD46 CDA CDC14B CDC42EP3 CDC50A CDH18 CDK6 CEBPB CEL CEP85L CFAP300 CHI3L1 CHMP5 CHPF2 CHST3 CHSY3 CLCN4 CLCNKB CLIC2 CLIP4 CMTM3 CNKSR3 CNN2 CNN3 CNR1 COL12A1 COL16A1 COL28A1 COL4A2 COL4A5 COL4A6 COL7A1 CORO1C CORO2A CPE CPEB2 CPEB4 CPS1 CPVL CRAT CREB3L2 CREBRF CRIM1 CRISPLD2 CRYAB CTSA CTSB CTSH CTSL CYB5R1 CYBRD1 CYLD CYTH3 DAB2 DAP DCBLD1 DCBLD2 DDA1 DDX60 DENND5B DGKA DGKD DGLUCY DHRS3 DIAPH2 DIO2 DKK1 DLGAP4 DLX2 DNAAF11 DNAI4 DNAJB4 DNAJB6 DNAJC3 DOCK11 DSE DST DTX4 DUSP1 DUSP10 EGFR EID3 ELAC1 ELL2 ELOVL3 EMILIN2 EML2 EMP1 EMP3 ENDOD1 ENDOG ENG ENPP2 EOGT EPAS1 EPB41L2 EPHB6 EPHX1 ERO1A ERP44 ERRFI1 ETS1 ETS2 EVA1C EXT1 EYA2 EYA4 F2R F8 FADS3 FAM120AOS FAM135A FAM171A1 FAT4 FAXDC2 FBLIM1 FBLN1 FBN1 FBXO32 FDX1 FERMT1 FERMT2 FIGN FLRT3 FLVCR2 FNDC3B FNIP2 FRMD3 FRMD4B FRMD6 FRY FSCN1 FSTL1 FTL FZD7 FZD8 GABARAPL1 GAREM1 GASK1B GATA6 GBE1 GBP1 GBP3 GDPD1 GJC1 GLIPR1 GLIPR2 GLRX GLS GM2A GNAI1 GNE GPATCH2 GPNMB GPX1 GRAMD2A GRB10 GRN GSDME GSN GSTA4 GSTP1 HACD4 HECTD3 HECW2 HEG1 HERC4 HIGD1A HIVEP2 HLA-A HLA-B HLA-C HLA-E HLA-F HLA-G HMOX1 HOMER3 HOXA1 HOXA10 HOXA9 HOXD10 HPSE HS3ST3B1 HSD17B11 HSPA2 ID1 ID3 IDH1 IFFO2 IFI27L2 IFI35 IFI44 IFI44L IFI6 IFIT5 IFNGR1 IFNGR2 IGF2BP2 IGF2R IGFBP6 IGFBP7 IKBKE IKZF2 IL18 IL1R1 IL1R2 IL6R INPP1 ITGA3 ITGA5 ITGB1 ITGB8 ITM2C JAG1 JPH2 KAT2B KCNMA1 KCNN4 KCNQ5 KCTD12 KCTD14 KDM7A KIAA1671 KLF13 KLF3 KLF6 KLF7 KLHL2 KLHL24 KLHL35 KRT7 KRT81 KRTAP1-5 LACTB LAMB1 LAMC1 LAMC2 LARP6 LCAT LDHB LGALS3 LGALS3BP LGALS8 LHFPL6 LIG4 LIMCH1 LIMK2 LMNA LOX LOXL1 LPAR1 LPCAT2 LPCAT3 LPIN2 LPP LRP12 LUZP1 LYN LYPD1 LYST MAF MAFG MAMDC2 MAOA MAP1B MAP1LC3A MAP2 MAP3K14 MAP3K8 MAP4K4 MAP7D1 MAPRE2 MBNL2 MBOAT2 MCAM ME2 MEF2A MEIS2 MFGE8 MFSD6 MGARP MIB2 MICAL1 MICALL1 MID1 MIMS2 MITF MKLN1 MKNK1 MLLT11 MME MOB3C MOSPD1 MR1 MRC2 MSLN MSRB3 MT1E MTCL1 MTSS1 MVP MXRA7 MYH9 MYL9 MYLK MYO10 MYO1E MYOF MYPN NACAD NADK NAP1L5 NAPRT NAV2 NAV3 NBL1 NCOA7 NDEL1 NDRG3 NEBL NEDD9 NEK9 NEXN NFE2L1 NFE2L2 NIPAL2 NLRC5 NLRP2 NPR1 NR2F1 NSG1 NT5C2 NT5E NTN4 NXPE3 OLFML2A OLFML3 OPN3 OPTN OSBPL1A P3H2 P4HA2 PABIR3 PAK1 PALM2AKAP2 PAM PARM1 PARP14 PARVA PCBP4 PCDH7 PCMTD1 PCYT1A PDE2A PDE4DIP PDK4 PDLIM1 PDLIM4 PDLIM5 PDLIM7 PDZD2 PDZK1IP1 PELI1 PERP PHF20L1 PHLDA3 PHLDB2 PINK1 PKP1 PLAAT1 PLAC8 PLAU PLCE1 PLD1 PLD3 PLEC PLEKHA7 PLEKHM3 PLPP1 PLPP3 PLS3 PLSCR1 PLSCR3 PLXNA2 PNPLA3 POGLUT3 PPARG PPL PPM1M PPP1R15A PPP2R1B PRAF2 PRDM1 PRKAA1 PRKAG2 PRKCA PRL PRNP PROCR PRTFDC1 PSAP PSMB8 PSMB9 PSME4 PTGER2 PTGES PTGR1 PTPN12 PTPRB PTRH1 PXDC1 PYGL QPCT RAB11FIP5 RAB32 RAB9A RAC2 RANGRF RARRES1 RASSF4 RBMS1 RDX RFLNB RGL1 RGS11 RILP RIOK3 RIPOR2 RNF145 RNF207 RNF213 RPS27L RPS6KA6 RRAS RTP4 RUNX2 S100A2 S100A6 SACK1A SAMD4A SAMD5 SAMD9 SANBR SCCPDH SCPEP1 SDC2 SDC4 SDHAF3 SECTM1 SELENOP SERINC3 SERPINE1 SESN1 SESN2 SGMS2 SGPP2 SH2B3 SH3BGRL3 SHC1 SHFL SIGMAR1 SIK3 SIPA1L2 SLC12A4 SLC16A2 SLC16A3 SLC16A7 SLC17A5 SLC1A1 SLC22A15 SLC37A3 SLC39A10 SLC7A11 SLCO2A1 SLFN5 SLIT3 SNAI2 SNCA SNN SNTB2 SNX21 SOD2 SOHLH2 SOS2 SOWAHC SOX9 SP100 SP110 SPAG16 SPAG4 SPAG9 SPATA6L SPATS2L SPOCK1 SPTAN1 SQSTM1 SRPX SSH2 ST3GAL1 ST6GALNAC2 ST6GALNAC4 STAT2 STOM STON2 STRIP2 STX11 STX12 STX3 SVEP1 SWAP70 SYBU SYNC SYNM SYNPO TAGLN TANC1 TAP2 TAX1BP1 TBC1D1 TBC1D2 TBC1D8 TBC1D8B TCEAL8 TCEAL9 TCN2 TECPR1 TFCP2 TGFB1I1 TGFBI TGFBR3 THBD THRB THRSP TIAM2 TIMP2 TIMP3 TLR3 TMBIM1 TMEM59 TMTC1 TNFAIP2 TNFRSF10B TNFRSF10D TNFRSF21 TNFSF10 TNIK TNS3 TOM1 TOR4A TP53INP2 TPM1 TPM2 TPRG1 TPST1 TPST2 TRAM1 TRIB1 TRIM16 TRIM2 TRIM22 TRIM29 TRIM38 TRIM6 TRIO TRIOBP TRIP10 TRNP1 TSPAN3 TTC7A TUBA4A TUBB6 TUT4 TUT7 TXNRD1 UBASH3B UBE2H UCN VANGL2 VAT1 VCL VGLL3 VIM VLDLR VPS35L VSIR WDR1 WDR26 WDR45 WIPI1 WLS WSB1 XRN1 YAP1 YOD1 YPEL5 ZBED8L ZBTB18 ZBTB38 ZBTB43 ZC3HAV1L ZCCHC24 ZEB1 ZFAND5 ZFHX4 ZMAT3 ZMYND8 ZNF264 ZNF426 ZNF506 ZNF513 ZNF532 ZNF557 ZNF615 ZNF655 ZNF717 ZNF827 ZNFX1 ZSCAN31 ZYX
Column: 13148_2015_138_MOESM3_ESM.xlsx-MCF7_UP_Final_List-Gene_Symbol

Paper: PMC4587865 (part 4 of 5)
